Paper: PMC12494110
Source: Rummagene, which extracts columns of genes from supplementary tables. Genes are given as human symbols even where the study used another organism, and not in the table's order.

Column: OncolRes-33-67561-s001.docx-2-Antigen
Genes (5): CD19 CD4 CD8A NCAM1 PTPRC
